Paper: PMC11663214
Source: Rummagene, which extracts columns of genes from supplementary tables. Genes are given as human symbols even where the study used another organism, and not in the table's order.

Column: fpsyt-15-1436121.nxml-Table_4-Unnamed_0
Genes (7): RD3, KRT31, LZTR1, KRT34, KRAS, SOS1, PTPN11
